Paper: PMC6406408
Source: Rummagene, which extracts columns of genes from supplementary tables. Genes are given as human symbols even where the study used another organism, and not in the table's order.

Column: cancers-11-00256.nxml--Gene
Caption: the importance of these mRNAs to discriminate signatures of RB1 loss in Ovarian carcinoma (**Table 1**)  The significant genes validated in the GSE76689 dataset from the ICAro systemRB1SH3BP4NUDT21SLC27A3C15orf38ADCY3TMEM106CFANCEWDR34TCF19
Genes (9): FANCE DYNC2I2 NUDT21 TCF19 SLC27A3 RB1 TMEM106C SH3BP4 ADCY3
